Gene lists read by software from the paper's tables and supplementary files (Rummagene). Names were converted to human gene symbols, whatever the organism studied; row order is not kept.

Genes (1982): EIF3B, PNPT1, VAC14, TBPL1, ADRM1, CPSF6, CHAMP1, EPS15, NCBP1, ARFGAP2, PTPN2, SKIC8, UBE2O, ELMO2, SH3PXD2B, ATP6V1A, HERC4, SCPEP1, MDH1, TXNDC9, BRD2, PARVA, DNPH1, ACAA2, SRSF11, IDE, SPAG9, NSUN2, EIF4G3, NACC1, GAK, PSMD14, HSF1, CIAO1, RPP38, ERO1A, POLR2H, HSPH1, ITCH, TWF1, IDH3B, OTUD6B, MICAL3, RNMT, IARS2, RBM39, MYH9, CDC37, TP53RK, HLCS, RAI14, PHGDH, PPIH, TBC1D5, PLEC, DNAJC2, FAF1, AHCYL2, CRKL, GSTM3, POLD1, CC2D1A, FTSJ1, UNC45A, RTCB, ABHD10, RPA3, PSMD7, PIP4K2B, MCM4, RAB14, BAZ1B, GBA1, PDHX, GCC2, TRMT1, RNF25, RTCA, PDXP, AP2B1, MPI, RHOA, ZNF462, UBE2S, BICD2, MAK16, COPG2, HCFC1, PAFAH1B3, COTL1, GLS, VASP, DUS3L, OAT, PTPN11, SAE1, TSLIG3B, NTAN1, ZFTRAF1, GRB2, STRN3, PGP, EIF4E, COMMD3-BMI1, SLIRP, GLTP, TRAPPC4, BRAP, SNX9, HSPD1, ACTN4, HSPA2, PPP2R5E, TRAPPC11, PTPN12, NIF3L1, PAK4, SRP54, PDIA4, PDE5A, UBE4A, TIGAR, TARDBP, CAP2, NT5C, ELAVL1, SDHA, POFUT2, LZTFL1, CRYZL1, YARS1, SF3B4, GFUS, RALBP1, BABAM1, CARS2, UFD1, CRYZ, RTF1, HIF1AN, ACO2, PPIB, AS3MT, ABCF1, CASTOR2, RPRD1B, DCP1B, ECI2, PPP3CA, TIMM44, HOMER3, TRAP1, GMDS, MAPKAPK2, GTPBP1, PDIA6, DUSP23, YWHAG, KPNA3, FLNB, QDPR, ALDH7A1, TRMT5, RNF114, XPO1, TTC27, PSMD1, USO1, PYGL, RPS17, CUL3, CFAP20, FGF2, RRP9, SMU1, TUBB3, PFKL, FCHO2, SH3GLB1, MTREX, CAMK2D, PDCD6, GET3, FBXO3, DCUN1D5, DNAJC3, TPMT, CHD4, CTPS2, HEBP1, TOR1B, ELP5, COPS2, DPH2, PPP4R1, WDHD1, AACS, STRN4, PBK, PRKAB1, PDXK, ABR, GNAS, PAFAH1B1, U2AF2, TTC39C, DNAJC7, BECN1, HSP90B1, CHMP7, PUS7L, HSPE1-MOB4, RAP1GDS1, HSDL2, YRDC, STAMBP, PDCD4, LYPLA1, METTL26, HSPBP1, RPUSD2, EPS15L1, MRPS28, AIMP1, TWF2, NFYC, ACOT13, COMMD7, BZW1, GBF1, ARFIP1, SEC31A, CYB5R2, ETHE1, MAPRE2, MTR, CLIC1, FNBP1, MAP2K6, HNRNPK, DCTN4, NME1, MAGED2, COPG1, EIF3L, DIS3, DST, SMC4, MSN, TRMT61A, VPS36, PRKAG1, USP13, UBA5, XPO4, UBL7, EIF2B3, ILF3, MICALL1, ZER1, BRD4, CHMP2A, EIF2S1, DVL2, NUF2, NOP58, EIF2S2, NANS, MSH2, MAP1S, VIPAS39, SUCLG1, DHX15, CNP, SYNJ2, SF3B3, IST1, TRAPPC8, DIAPH1, TPI1, XPO7, CORO1B, RPL27A, MYH14, PPIC, AKR7A2, HIP1, MICAL1, DCAF7, CLIP2, PCYT1A, USP9X, MTHFD1, PICALM, CYB5R3, WASHC5, TTC9C, PPA2, NAMPT, ATG101, PRKDC, NUP58, RABIF, ARID1B, UNC119B, CALCOCO2, STRIP1, PLS3, SHMT2, XPO5, UBA6, EZR, MAT2B, C10orf88, ARHGDIA, HNRNPA3, GTF2I, HIKESHI, AP2A1, PRPF38B, SWAP70, PPFIA1, ACLY, CHORDC1, TBCD, AP1G1, AK2, DPH7, GDI1, KHDC4, SMS, FASN, ERAP1, PDP1, NUP88, MAP2K1, ATG16L1, PTPN23, HSPA9, KPNA6, PSMC4, TYMS, DSTN, PCTP, RAB8A, PTP4A2, HUS1, ACTL6A, CRK, PIR, GALK1, PTGR1, PAPSS2, TNIK, PRPF19, AKR1C1, STAT6, RAB5B, MTMR12, DHPS, PCMT1, TNPO3, CARS1, RPA1, AKT1, ATG5, DLAT, RBPJ, LGALS3, OPA1, TUBB4B, EDC3, PAPOLA, PITRM1, RECQL, PFKM, EPB41L2, MRPS23, SAMD9, CCNH, HNRNPL, INTS14, MAP2K3, SREK1, DLGAP4, SUPT16H, AKT2, CUL4B, PYGB, VPS28, EXOC6B, CNN3, PPIF, LAMTOR3, HEXB, AAGAB, ACADVL, EIF3K, PRKAR1A, PCNA, CCDC22, KIF15, ILK, GMPPB, HSPA4, FERMT2, DDX1, AKR1B1, PGK1, TMED8, CTTNBP2NL, XPOT, BUB3, PDCD2L, CFL2, LIMD1, PCID2, ENO2, PCYT2, XIAP, DDB2, KDM1A, POLD2, TPP2, U2AF1, TAF10, PRMT9, SBNO1, DDX5, DCTN5, WASHC4, GSTM2, STRAP, IRAK4, PITPNB, EML4, BCAT2, RNPEP, UNC119, SNX27, CCT4, DGLUCY, SCRN1, ATG4C, PIP4K2A, PNPO, ATE1, OSGEP, UBR7, HPF1, CAMK1, CNOT1, NAA10, LRRC59, ITSN1, ABI2, UPP1, WDSUB1, RABEPK, ACAA1, NAPA, IDH3A, ARHGEF1, ARPC2, STK24, GOLGA4, CWC27, SIRT5, LDB1, STUB1, SEC24B, UPF1, GOLPH3, GNL1, PTS, DHX16, DDX39B, SEPHS2, ARL1, CTBP2, COL6A1, COL6A2, COMMD6, MYO6, PPCS, UBA2, FARP1, STK39, TOMM34, BUD31, DNAAF10, EPN2, DHX29, FUCA1, SSU72, SERPINH1, DCLK1, PANK4, SAAL1, PLOD3, ECHS1, CDK2, CSRP1, CTR9, AK1, TTLL12, MTMR6, EXOC8, CRABP1, RAB13, ALDH2, BKGD, STK3, BPNT1, RACK1, LRRC57, TRAF6, PRIM2, FRG1, G6PD, GPX1, EIF3C, LONP1, RIC8A, PITHD1, SNX4, NT5DC1, ATP5F1B, PSMC1, ELAC2, SNX17, RPP30, HNRNPM, EXOC5, CBFB, CLN5, NEDD4, ACTN1, DDX19A, EIF4A3, MYH10, RUVBL1, DNMBP, UCK2, TNPO2, SMYD5, NUP155, PSMG2, NUP107, GRPEL1, PPP6R3, P3H3, TAB1, MAP2K2, AGRN, RWDD4, PPP5C, MVK, MORC3, SEC22B, MTMR9, YTHDF2, SETD3, CPNE3, KIAA0930, ESYT1, P3H1, ATP6V1D, PDPR, POLDIP2, HIBADH, SF3B1, DDX17, CDC42, DCPH1, SIAE, CTPS1, HADH, PSMD3, CKB, KARS1, OTULIN, JMJD6, ACADSB, PTER, CAMKK2, ARF6, PMPCB, PATL1, SORBS3, SNRNP70, OARD1, RPS6KA1, PAIP2, FADD, EIF3F, CCT5, RSU1, MPST, TSN, EIF1AY, ARIH1, NONO, TCEA1, IVD, CNOT4, TBCC, PRKCA, PGM2L1, PTGES3, XPNPEP1, PTAR1, POLDIP3, RAD21, ME2, PPA1, LPP, GABPB1, DNM1L, PDRG1, MYO1B, FDXR, MAPK3, ZC3H14, FKBP15, MCRIP2, PRMT3, PPP1CA, MCEE, YWHAE, AMDHD2, STAM2, RPS20, GNPDA2, ARF4, UCHL5, NEDD1, SUMF2, RBBP4, SKIC3, GET4, TES, AIP, DLG1, CTNNA1, PCBP1, RFX1, HNRNPH1, ALDH18A1, ENOPH1, RPP40, TBC1D23, HSPG2, POR, DHX9, TBC1D15, AP3B1, CSTF1, CTNNBL1, NAP1L1, PDCD10, GMPS, RAB3D, MIPEP, CCT7, PPP6R1, PSME4, TRIM28, ETF1, UBE2L6, NAT1, NPLOC4, GPHN, PEAK1, ATXN10, RANBP2, CBR1, UEVLD, BCCIP, RPSA, HEMK2, NUP98, MAPRE1, MYO18A, BCAT1, KIF1A, SHMT1, YWHAB, SRI, NUBP1, AMPD2, ACTG1, GCC1, IMPDH2, PLEKHO2, EXOSC8, ANAPC1, NHLRC2, FBLIM1, FBXO30, GALT, QTRT1, RNASEH2B, CTBS, ATPAF1, MTRES1, BLVRB, USP15, CPSF3, NADSYN1, WDR11, DNAJB11, SUPT5H, TGS1, AFTPH, EML1, LMCD1, TAGLN2, GATD1, LAMTOR2, ZCCHC8, CAPN1, KPNB1, ASAP1, ACAT2, RABGGTB, CUL1, COPB2, YWHAZ, BOP1, RPL23, TRIM21, DCTD, OGFOD1, RBM17, EIF1AX, SERPINB6, ZNF207, MB21D2, MTM1, AFDN, GSTZ1, VPS18, CCDC25, MCM6, RAE1, HNRNPR, CS, SNX5, PUS1, GLMN, USP47, UBA3, TBCEL, PRPF40A, ESD, CPSF7, NARS2, PTGES2, MMP14, ZFAND1, GCN1, LMO4, EIF2B5, BIN1, COMMD10, GRK2, UBA1, TLN1, ERC1, PSMC5, DARS1, CHRAC1, CAB39, NPEPPS, MTHFD1L, EIF3J, FBXL18, MEMO1, CTSA, GFPT1, DNAL1, PCBP2, AIDA, PALS1, NAA25, TP53BP1, NUP93, OSBPL9, OXR1, SF3B6, POGLUT2, GCLC, MINDY3, WDR5, SCRN2, PSMG1, MYDGF, DCK, HACL1, CDK7, FDPS, GSN, GEMIN5, TBC1D4, ASNS, MCM5, NEK9, LHPP, PITPNA, TTC38, TSLIG2, PRIM1, RMDN1, NIT1, PPP2R2A, MCMBP, TBCE, INF2, HARS2, THTPA, WTAP, PLOD1, DYNC1LI1, DYRK1A, ANXA1, ELL, SNX2, CORO1C, CSTF3, HSD17B10, SPC24, VPS29, AP2A2, RIMOC1, OBSL1, FHL1, UBE2K, EPB41L3, PPP2R5D, SUDS3, PPP1R13L, SKIC2, PA2G4, CMTR1, HNRNPH3, CFAP298, SASH1, ARFGAP3, FBXO22, PPP3R1, SNX1, DDAH1, FBLN1, WDR13, DCTN3, DPYSL2, ARHGEF7, DTNBP1, VARS1, THUMPD1, FKBP4, PPID, HK2, SORD, MVB12A, NAA35, HDLBP, AKAP8L, HYOU1, STRN, NAA15, HNRNPH2, ROCK2, HBS1L, BDH2, GPX4, MCM3, TACO1, RAB1A, ATG3, PLBD2, LUC7L, RNF214, DNAJC17, SEC23IP, SNX16, NT5DC3, KCTD10, LARP1, ZPR1, GGA1, PPP1R8, LAMB1, NCOA7, PHF23, IDH1, EIF3A, HARS1, ARF1, TRAPPC13, ACOT7, RHOC, IRGQ, CUL5, WDR26, PDHA1, GGPS1, RNH1, NARS1, CHML, PPP1R7, IPO4, MSH6, ARMC1, AHCYL1, CBS, SNX6, CHMP1B, ERCC1, OSBPL2, ADPRS, ZFYVE16, NMD3, NUDT21, NCAPD2, CWF19L1, UAP1, ARPC5L, RNASET2, CSNK2A2, ELP1, COPA, HDDC2, TSG101, CHMP3, AARS1, UBE2G1, PAK2, CELF1, PGLS, MACF1, KLC4, PFN1, CD2AP, ANKFY1, UBE4B, BAG2, CCT3, PABPN1, PPP4R3A, STK11, RRAS2, NXN, MAPK9, GFM1, STXBP1, GAPVD1, SF3A1, LANCL2, G3BP1, ADSS2, SNRPB2, CUL4A, STXBP3, PDCL3, NADK2, DYNC1I2, HMCES, FN3K, PLAA, CCT8, DDI2, NCBP3, AMD1, RO60, QKI, MAD1L1, ADSL, PSPH, SLC4A1AP, ANKRD17, EXOSC4, EXOSC6, MON2, RAB5C, KIF5C, PDLIM5, WAPL, OVCA2, KLC1, TOLLIP, IDH2, GUK1, DCXR, NAGLU, SMARCB1, CDC123, CSNK2B, COMMD8, BLTP3B, PRPS1, SUGT1, IRF2BP2, ACADM, TALDO1, DDB1, CCNK, TSR1, UBE2Z, YWHAQ, PGGT1B, RPAP3, PYCR1, ARFIP2, LARS1, CNN2, C2orf76, CDC16, SPART, GNPDA1, FEN1, GDI2, GLOD4, USP4, RAB18, RBBP7, SDCBP, NUP43, CSE1L, OXSR1, APRT, SERPINB9, VPS37A, ASL, KEAP1, AP3S1, E2F4, PHLDB1, BIRC6, DECR1, GLB1, ACBD3, VTA1, NT5DC2, NRDC, ELOF1, ACSF3, UGP2, DDX23, PGD, SSRP1, UBLCP1, ASS1, AP3M1, FTO, FLNC, GALK2, HEXA, ABHD11, PUF60, RAB2A, NISCH, TOM1, ANKMY2, EEF1G, N4BP1, COPS7B, DSP, ARF5, UBAC1, ATP5F1A, ACTR10, PIP5K1A, NIBAN2, NUP54, ABCE1, ARHGAP18, METTL3, WIPI1, IRF2BPL, SUCLG2, WDR44, IGBP1, UBL5, WDR12, ATIC, PPT1, KLHDC4, OGA, RPE, TMA16, FOCAD, FPGT, RPA2, WDR55, POGLUT1, GSK3B, MME, UGDH, DYNC1H1, ACOX1, NIPSNAP2, STAT1, IQGAP2, SENP8, TOM1L1, EPRS1, OTUD7B, BLVRA, SLC38A2, IPO9, UBAP2L, GTF2E1, GANAB, VPS33A, ARPC1A, MECR, PSMD11, SEC24C, RELCH, CKAP5, GPKOW, WNK1, GIPC1, VPS35, MSRA, BRD3, LRPPRC, TDP2, PRCP, IQGAP1, ABCF2, NUB1, EIPR1, GCLM, WDR1, PRKAA1, RTRAF, ADH5, MDH2, WDR4, POLA1, GCDH, ACSL4, ACTB, CELF2, PPP1R10, ARFGEF1, RAB11B, EML2, DRG1, CAND1, FHIP2A, EXOSC2, PRPSAP1, PBDC1, PRMT1, LANCL1, PREP, UBE2C, XPNPEP3, SYAP1, CZIB, PSMD2, RAB3B, TRMT11, DERA, ARPC5, PELO, MTHFD2, GALM, AIMP2, RNF220, CAPZA1, TAX1BP3, TRIP6, TBC1D10B, MAP4K4, PACSIN2, CMBL, MAPK14, GABPA, UBE2H, COPB1, ELOC, FNTB, EIF5B, USP24, EIF3H, TRNT1, PSMG3, POMP, WDR45B, KHDRBS1, GSK3A, EHD4, GNE, GBE1, MAP2K4, NOAZFP, PSMD12, CPOX, HOOK3, PPP2CA, ANXA4, ALDH6A1, FMR1, NSF, PAPSS1, YWHAH, DYNC1LI2, TAB2, RAPH1, CCAR2, POLR2E, NFATC3, RABL6, SMAP1, NELFB, PLD3, SAMHD1, ARHGEF10, PRPF31, HS1BP3, CMPK1, PMM2, PDE6D, CYFIP1, PPAT, HSPA8, UPF2, SMC2, FLII, PTGR2, ADNP, POFUT4, MRTFB, CNOT9, PEPD, CYFIP2, AKT3, HSP90AA1, SUCLA2, HSPA5, UBE2M, MCTS1, SEC23B, VPS25, DNAJA1, DRAP1, MTA3, PSMC2, SEC24A, DPCD, VPS26B, EIF2A, HNMT, PRMT5, PLCG1, TRAPPC2L, PRDX6, NUDCD3, ANKRD40, SART3, PRAG1, NPEPL1, TBC1D13, UBFD1, G3BP2, NXF1, ZC3HAV1, ELP2, PYCARD, PDXDC1, AAK1, AP1M2, ITPA, CLPP, ADK, CCAR1, CAPG, EIF4E2, OSBPL11, XRCC1, PDE12, GNPNAT1, TRAPPC9, PARP1, MAPK1, SH2D4A, SBDS, NCOR2, OTUB1, IGF2BP3, SMARCC1, SNRNP200, TNPO1, INPPL1, OLA1, PLOD2, SUPT6H, MACROD1, PSMD5, EXOSC7, MRPS35, COPE, CCS, UBR2, RAD50, ISG15, EIF3G, PPIA, SUGP1, NUDCD2, TRAPPC6B, PSMD6, MINPP1, DIP2B, DCTPP1, SLK, SPTAN1, LYPLA2, TUFM, GLUL, GNB1L, SIN3A, PTK7, DHX36, RIPK2, COMT, TECPR2, EXOSC9, EIF4A2, FH, BZW2, USP14, ZNF143, MCM7, AP2S1, PRKCI, CHM, SHC1, HK1, IAH1, TBL1XR1, CAPZB, NCDN, NUDT1, FAM53C, LGMN, MPRIP, PPWD1, AKAP13, CAT, TCP1, KDM3B, FUCA2, MYO1C, ACADS, IRF3, PPIE, ACP1, SNUPN, PDCD6IP, ANXA11, ZC3HC1, ARHGAP35, RAB34, ATP6V1H, QTRT2, LRRC47, ANXA6, RARS1, PDZD11, UNK, REPS1, PRRC1, HECTD1, DCAF6, DIABLO, OSTF1, ALDOC, ARRB1, NAE1, NQO2, PREPL, EXOSC1, SFPQ, COLGALT1, FARSA, GLA, EOGT, NCKAP1, DHFR, TXNL1, MYL9, MORF4L1, ALDH9A1, STXBP2, ATXN3, ACAT1, GLO1, WDR70, ENO1, ELP3, TBC1D24, TSLIG3A, ANXA5, LYRM7, SF3A2, PTBP1, SAMD4B, PRPS2, PPME1, TATDN3, KIF5B, NSMAF, POLA2, GLRX3, EPHX2, HGH1, API5, BCAS2, HADHB, WDR43, CASK, EIF4G1, AVL9, GAPDH, WRAP53, FARSB, ZNF516, RAB21, RABGEF1, GMEB2, EPN1, EXOSC5, BAG5, GALE, RPS3, QRICH1, GORASP2, IPO7, DDX46, PPL, ATP6V1C1, PAF1, TNS1, ACTR3, POP7, EEF1A2, SSBP3, DHX38, SH3GLB2, HIBCH, ASPSCR1, NAGK, TARS1, VPS26A, NUP50, THG1L, ARB2A, POGLUT3, BROX, RPS6KB1, EIF2D, SNU13, ANXA7, ANK2, NME7, MTA2, TBCB, TUBB2B, DUSP3, FRMD8, KPNA1, RPL22, THOP1, RNF2, C11orf68, RAB1B, MSTO1, ATP6V1E1, DLGAP5, LXN, NMT1, TRMT6, EPB41L1, ANLN, SSB, CBL, GMPPA, ALDOA, UBE2Q1, SF3A3, RUVBL2, IFT27, LUC7L3, EIF4A1, NUDT15, PPP4R3B, MMUT, ARCN1, EXOC4, CERT1, RCC2, RUFY1, PRKCD, ZYG11B, SEC13, NAXE, MTMR2, SNW1, ABI1, PDHB, RBM14, PSPC1, UTRN, ARL3, MVD, RNASEH2A, METAP1, NUP37, LIMK1, TAGLN, ACSS2, PLRG1, ACP2, IARS1, UBR5, TIPRL, NUDT2, WDR48, DCPS, MRPL1, CAP1, TRIP10, ILF2, GGCT, UPRT, NAA50, PCIF1, TIA1, SUPT4H1, CAPN2, CPSF1, PAAF1, CPSF2, FN3KRP, PTPA, ACTR1B, RAD1, EFTUD2, AK3, CASP2, PUDP, NUP85, PRDX5, METTL1, APPL1, DDX6, XRCC5, PPP1CC, MAP1B, NUDCD1, STAT3, RABGGTA, PKM, CCNA2, BCAR1, MAGI1, UROS, MRRF, SNX3, LRRC40, WASL, MNAT1, EIF6, CHKB, SEC23A, MYL12A, NOSIP, ARL2BP, MYG1, PCK2, LRRC20, SRP72, PIK3C3, PSMD13, ARPC3, WDFY1, YJU2, RPL38, RIPK1, CACYBP, SYNCRIP, UGGT1, PLPBP, EIF3E, LTA4H, HNRNPF, NUDT9, MKLN1, RAN, PSMC3, WWC2, PLCD1, OGFR, RAB35, RAPGEF2, PRKAR2A, SNX12, UTP25, RBM26, POLR2B, SRM, KPNA2, VAV2, CAMK2G, CRNKL1, RASA1, MIOS, FHL2, HUWE1, RBBP5, OGT, SRPRA, GSTP1, RBM25, POLR1C, PMPCA, MYO1E, UBE2I, PPP2R1A, HSPA14, GPI, DPP9, CCT2, AHSA1, METTL13, TJP2, PDLIM4, GOT2, GSPT1, WASF1, NUDC, DDX39A, ECH1, PSMD8, NUP205, DPP7, SEC24D, NIPSNAP1, AP1M1, ACOT9, OXCT1, RAB5A, BABAM2, HADHA, ARHGAP5, PAK1, RRM1, PNP, CPNE1, MRPL53, USP8, EIF4G2, SERPINB1, SRRT, NUDT11, FKBP5, GRHPR, TDP1, TOE1, RCOR1, MRI1, COPS4, PSAT1, ANXA3, UFC1, TST, ACTR1A, EXOC7, TRIP13, DYNLL1, AAMP, PRPF8, CLIC4, NEU1, STK4, NAA30, APEH, CARNMT1, EIF3D, P4HA1, SMAD4, DTYMK, CTSD, POFUT1, CTNNB1, HDAC2, PMVK, GPS1, MAGOHB, VWA5A, MID1, RPS29, MTRR, PDIA3, LYPLAL1, ATP6V1B2, TATDN1, SNRPA1, CNN1, SAP30, ETFB, SRP19, HSP90AB1, COPS6, ME1, OGDH, PPIL1, SND1, NLE1, SIRT1, CUL2, EHD1, NAPG, FRA10AC1, AMPH, PALLD, CRABP2, UBE2E3, FAM114A1, OSBPL1A, SPRYD4, SMARCE1, HGS, RANGAP1, SMAD2, LAMC1, UBE2V2, DNMT1, SCYL1, DDX42, ALDH4A1, NECAP1, DCUN1D1, XRN2, FECH, CIAO2B, EIF2B1, WDR77, FYCO1, RPL5, PML, RABGAP1, GTF2F2, IMPACT, EIF3I, COMMD4, SEH1L, APPL2, FLNA, ZNF579, VPS33B, PGM1, COPS7A, SMARCA5, USP7, EIF5, TBC1D22A, DBR1, ARHGAP1, PSMD10, ENAH, PEF1, NUP160, DDX3X, CHID1, GINS4, CDC37L1, NMT2, LAP3, KIFBP, NAP1L4, EXOSC3, SCLY, DNAJB1, HDAC7, HNRNPU, THOC5, AP1B1, ERI3, VPS4B, RDX, HSPA13, KPNA4, DNAJA2, ACTR2, UBR4, CLTC, PPM1B, ARIH2, GFPT2, ADI1, WDR47, ASMTL, MANBA, ACO1, RNF40, PRPSAP2, NUMA1, WDR54, DYNLT1, HDDC3, CIAPIN1, SH3D19, CLUH, EIF3M, AASDHPPT, DEK, ACAP2, AP2M1, ABRAXAS2, ASH2L, IFT25, NCK2, HMGCS1, ACBD6, NAGA, PYCR2, DPF2, NT5C2, USP5, CDC73, DUSP12, KLC2, EIF2B2, ALDH16A1, ROCK1, NCBP2, ETFA, PKN1, CTBP1, EEF2, GART, PUS7, MCM2, NLN, HAGH, RNF20, SPTBN1, NEMF, DUS2, FAM50A, ACSS3, GABARAPL2, RBBP9, AKR1A1, PRPF4, ARHGAP12, PGM3, EVL, CSK, LCMT1, RAB3GAP1, ALDH1B1, MAD2L1, CTDP1, ARL8A, COPS8, KYAT1, DNM2, RBM10, FSCN1, MIF4GD, MMAB, PFN2, SMC1A, YTHDF1, CDKN2AIP, LLGL1, AHCY, GAA, PFKP, RBM12, PLCB3, CSDE1, EHBP1, DPH5, PSMC6, RAB12, ATG7, PRKACA, PACS1, TRUB1, AP3D1, GSPT2, HMGCL, GRSF1, RRAGC, TSFM, ACACA, PTK2, PDCL, DRG2, SH3GL1, UBE3A, RABGAP1L, PPM1A, LDHA, RTN3, NDRG3, PPP1R21, SERPING1, UBE3C, HNRNPUL1, NTMT1, LARS2, TUBA1B, PXN, WDR91, PDIA5, CASP7, TCERG1, RUFY3, GSS, EDC4, CC2D1B, CARM1, PABPC4, IBA57, CYRIB, CCT6A, UMPS, LRSAM1, PFAS, HSD17B4, CRTAP, MEAK7, SRP68, PPIL4, IPO5, MYLK, NQO1, ARPC1B, NAPRT, XRCC6, TIAL1, PPP1CB, OSBP, TXNL4A, TRAPPC3, GOPC, DPP3, CAPZA2, HAT1, DDAH2, PIP4K2C, PARN, RAC1, GRWD1, EMG1, HDAC3, CBR3, UCHL3, PPM1F, ARHGAP17, FNTA, THYN1, APEX1, LIPA, PCCB, GPN1, PLEKHM2, CSRP2, AP1S1, NCK1, POP1, RTF2
Column: 41467_2021_26879_MOESM6_ESM.xlsx-Table_3-5-Gene_names
Caption: in the transition analysis (Fig. 2e) and an outlier in the progression analysis (Fig. **3**)  Supplementary Dataset 3

Paper: PMC8590018 (part 4 of 4)
